Paper: PMC10945798
Source: Rummagene, which extracts columns of genes from supplementary tables. Genes are given as human symbols even where the study used another organism, and not in the table's order.

Column: pnas.2312596121.sapp.pdf-12-C10
Genes (22): F12, ACKR2, F2, F7, ARHGEF15, C6orf47, PRB3, F11, F8, BAG6, ATP5PF, UBA7, CENPX, GPANK1, F5, DIO2, F9, ELSPBP1, USE1, F10, F3, MAB21L3

Column: pnas.2312596121.sapp.pdf-14-C2
Genes (22): C12orf57, C5, ELSPBP1, F7, ACKR2, F8, ARHGEF15, CENPX, C4A, MAB21L3, F2, F3, USE1, F5, C7, ATP5PF, C6, F9, C3, UBA7, C9, DIO2
